Paper: PMC11843107
Source: Rummagene, which extracts columns of genes from supplementary tables. Genes are given as human symbols even where the study used another organism, and not in the table's order.

Column: main.nxml-Table_4-Gene
Genes (7): BBIP1, BBS1, BBS10, BBS12, BBS2, BBS4, BBS9

Column: main.nxml-Table_5-Gene
Genes (5): BBS1, BBS10, BBS12, BBS4, BBS9
